Source: Rummagene, which extracts columns of genes from supplementary tables. Genes are given as human symbols even where the study used another organism, and not in the table's order.

Genes (21): ABCC1 GBF1 TTC3 CLASP1 IKZF3 GALNT7 PTPN23 ZNF445 BSN FAHD1 DLG1 TULP3 EIF2B3 TDRD7 ZNF251 ZNF564 HPS4 FNDC3B RETREG3 SCMH1 ZNF556
Column: mtna20134x6.xls-Grez_dataset_all_info_txt-Unnamed_3
Caption: Vector integration sites in single X-CGD PLB clones  Click here for additional data file

Paper: PMC3615818
